Gene lists read by software from the paper's tables and supplementary files (Rummagene). Names were converted to human gene symbols, whatever the organism studied; row order is not kept.

Genes (178): TPM1 FEN1 FAM20B FZD6 CAMSAP2 DUSP7 COL5A1 PTHLH DSC3 ECT2 CTPS1 FADD DST NTAQ1 DERA COL1A1 NCBP2 PSMG1 FSCN1 RMDN1 MUC1 NEFL CDK1 MAD2L1 COL1A2 COL5A2 GSDME COL6A3 RACGAP1 TRIB1 NRIP1 POSTN DUSP6 FUBP3 SLC4A4 SNAI2 COL3A1 TCEAL9 RAB31 DNAAF1 CA2 KANK1 EBNA1BP2 NDRG1 LDHA CEBPG THBD SPP1 SGCB EFNB2 CLDN1 FJX1 SFN MMP2 FAM184A FOS PAICS MREG DSE CXXC4 GPR87 SNRPD1 ERI2 DSG1 ITGA6 GLO1 ZNF835 FN1 CRISPLD2 MMP12 PCLAF CXCL11 ANO1 SERPINE2 ZWILCH HACD2 PITPNB MFAP2 BICD2 BUB1B PLAC8 GPNMB MYH10 TNC SLC7A5 TP63 SYT17 CBX1 COL17A1 KLF10 PTPRZ1 EXT1 CDC20 MRPL15 GINS1 PRB1 UCHL3 EIF2S1 FERMT1 DPY19L4 CCN1 COL4A1 TMEM45A YES1 CEP55 NME1 PKP1 CBX3 TTK MELK SLC2A1 LOX PRNP SAC3D1 PRMT3 EGFL6 FABP4 CLCA2 RRM1 SLC39A14 MFHAS1 UBE2V2 DSC2 PHLDA2 RBPMS CRIM1 TUBA4A GGH CRYM PSMD12 CNIH4 PLEKHA1 CDKN3 PLP2 ZNF750 DTL EIF3J WNT5A HSPA2 CAV1 MRPL13 SNRPD3 CAVIN1 DLGAP5 PROCR MRPL3 NETO2 MYC MFAP5 SLC39A6 LAMB1 PBK MRPS17 NAB1 UBE2S PLK2 HMGCR TGFB1I1 NIP7 PFDN2 VCAN RBBP8 MAGEA6 APOBEC3B SLC38A2 TFAP2A MXRA5 ATP10D HSPA4 GREB1L HSPA4L GJA1 SERPINB5 CAV2 PANX1 COL6A1 LAMC2 DKK3
Column: pone.0147409.s007.xlsx-SUPPLEMENTARY_FILE_3-Unnamed_2
Caption: (N = 47) were identified, which targeted more than 5 genes from the list (**S3 File**)  Correlation of the concordant genes with the TCGA Database (mutation, copy number variation and expression).(XLSX)  Click here for additional data file

Genes (9): CEP55 FOS RPLP0 CRYM TTK ANO1 ECT2 UBE2V2 FADD
Column: pone.0147409.s009.xlsx-SUPPLEMENTARY_TABLE_1-PRIMERS-Unnamed_3
Caption: per the manufacturer’s instructions. The selected markers were profiled using specific primers listed in **S1 Table**  List of primers.(XLSX)  Click here for additional data file

Genes (180): SGCB ATP10D CAV1 MRPL15 FZD6 MXRA5 SLC4A4 MAD2L1 COL6A1 SERPINB5 MRPL3 GSDME CEP55 CA2 COL3A1 PLAC8 MFAP2 SLC38A2 CAV2 MYH10 FERMT1 NME1 CXCL11 EFNB2 PTHLH YES1 EBNA1BP2 SPP1 CAVIN1 PFDN2 ANO1 GGH NETO2 COL5A1 NTAQ1 PRMT3 HACD2 CDKN3 RBBP8 DNAAF1 DKK3 COL6A3 APOBEC3B NAB1 TTK FAM20B SLC2A1 PKP1 FOS ZNF750 MRPL13 HSPA4 PLEKHA1 CRISPLD2 RRM1 PSMG1 TFAP2A ZWILCH TP63 PHLDA2 THBD CXXC4 NDRG1 TPM1 PLP2 ITGA6 ECT2 MYC CAMSAP2 NEFL PRNP TGFB1I1 KANK1 MREG VCAN FAM184A DSC3 DSC2 NRIP1 GREB1L NIP7 DST MELK MUC1 PANX1 EXT1 C6orf120 PITPNB CDC20 ZNF835 GPNMB RMDN1 CNIH4 MFAP5 UCHL3 RLIG1 LDHA EIF2S1 EIF3J PCLAF TMEM45A DERA SAC3D1 BICD2 GPR87 CEBPG SYT17 SNRPD3 DSE RACGAP1 MFHAS1 UBE2S GINS1 DTL CBX1 PAICS HSPA2 WNT5A MRPS17 COL4A1 FN1 TUBA4A DSG1 MMP12 COL17A1 SLC7A5 LOX FSCN1 SLC39A14 FJX1 POSTN LAMC2 SNRPD1 TRIB1 FABP4 CBX3 RAB31 CRYM BUB1B PBK SNAI2 GLO1 PSMD12 PLK2 CTPS1 SERPINE2 HSPA4L CDK1 EGFL6 FUBP3 RBPMS NCBP2 UBE2V2 CLDN1 COL1A1 CLCA2 PTPRZ1 SLC39A6 LAMB1 MMP2 DUSP7 TNC KLF10 GJA1 DPY19L4 PROCR TCEAL9 ERI2 DLGAP5 COL5A2 MAGEA6 COL1A2 PRB1 CCN1 HMGCR DUSP6 FADD FEN1 SFN CRIM1
Column: pone.0147409.s006.xlsx-2A-Unnamed_3
Caption: in the regulation trend. The concordant list of 181 genes is provided in the **S2A File**  (A) List of concordant, differentially expressed genes obtained from cross platform analysis (B) List of concordant pathways obtained from cross platform analysis.(XLSX)  Click here for additional data file

Genes (589): PKP1 WWC1 ZNF146 GOLT1B CPE SNRPD1 RANBP6 IFIT1 COL5A1 GMNN UTP18 FKBP3 RB1 ZZZ3 DSE DUT MMP12 KANSL2 LSM5 COPS2 MSN ARL6IP1 TP63 NADSYN1 SLC2A1 POSTN TIGAR INTS6 NUP43 PROCR RAB21 PHLDA2 ASNSD1 MXRA5 METAP2 OPHN1 MRPL15 ATG3 MINDY1 BCAS2 VPS54 TMEM47 CENPU PAICS RAP2C PTHLH UBA3 ACTA2 STAG1 REV3L KPNA2 SLC38A2 MCM5 KIF11 LSM7 SMC1A TMPO SMC6 SMC4 HMGB2 MUC1 VRK1 SLC30A1 MCM2 C1S LRPPRC TCEAL9 SEC24B AMD1 PRNP ROBO1 CRIM1 SYT17 RBBP8 DDX39A DLGAP5 ATP11B RTCA RAD21 DCPH1 PPRC1 CAVIN1 ITGAV MRC1 CDC23 CD163 FSTL1 BTAF1 ZBED5 NIP7 MBNL1 CYCS ATF1 CCNL1 ZNF451 SKIC3 ACTL6A PSMA4 PCNA MCM6 RFC5 INTS13 SERPINB5 DSG3 OSBPL8 MYCBP2 SMC2 LUM MFN1 TUBA4A CRISPLD2 GPNMB MMP3 PSMD12 COL6A3 MEST PITPNB PSMD14 ZWINT AKR1B10 CXCL11 CCN1 MMP1 PRMT3 LAMB1 TMEM45A MTERF3 NOC3L CSE1L DESI2 FABP4 RACGAP1 CBX1 NEK7 C2CD5 DNAAF1 RAN MRPS17 FLNA COX11 TTK CHORDC1 DICER1 CAND1 GNG10 SRP72 CD58 LRIF1 SRPX CD14 SERPINE2 SFTPB ZNF446 MAD2L1 TUBGCP3 BIRC3 FNTA OPN3 PAXIP1 NUP54 SRSF7 NME1 SUCLA2 TNFAIP8 FZD6 ACTR6 WDR12 ENPP2 ITGB1BP1 HMGCR UBE2S PBK TOP2A PRC1 FN1 IL32 CPSF6 CCNB1 MRPL13 FNDC3B MSH6 DPY19L4 GINS1 PCLAF SPARC FMR1 TSHZ2 FZD7 CMC2 C1D KIDINS220 NMI COL15A1 CRYZ INTS8 PLEKHA1 PANX1 MYH10 HSPA4L ATP10D MBD4 SNAI2 IFI44L RFC4 CENPF ACAP2 EMP3 MFAP5 CASP8AP2 SLC39A14 CHSY1 IFI6 ASPN SERPING1 GPR87 CPOX SLC30A3 PPT1 HIBCH PMS1 TFAP2A PCYOX1 ATR SLC39A6 HSPA2 NUP107 EIF5B NOL8 DR1 PTPN11 PTPN12 DKK3 GPRIN2 ASF1A ZCCHC8 LUC7L3 TNC HNRNPH1 ZBTB11 HSPE1 TPRKB SACM1L YWHAQ THBD CAV2 ASNS EGFL6 COPS3 NETO2 ARMC1 SLC33A1 SLC5A3 UTP6 MED4 SFN YES1 RAD23B DERA BUB1B ATP1B3 DROSHA CEP55 SLC25A32 EFNB2 ARMCX3 FXR1 EXOSC8 ADO SLC4A4 LAMP3 FYN ZFAND1 MMP2 NDRG1 KHDC4 NUP85 DST EIF3M XPOT TRIB1 HSPD1 UPF3B TCEA1 CAMSAP2 DNAJC2 DSG1 LAMB3 CEBPZ EMC2 PSMG1 THRB CCL19 NCK1 COL17A1 COL18A1 TIA1 NPL SSR1 SSBP1 COL1A2 NAB1 DDX60 PTPRZ1 NUP37 PJA2 STK26 RRM2 WSB1 FERMT1 CXCL13 KRT4 TMEM185B NCBP2 CLEC2B DPYSL2 FASTKD1 DHX15 GZMA TASOR2 ELOC EIF2S1 LHFPL6 LPCAT1 CLCA2 CD44 WNT5A UBE2V2 SLC7A5 WASHC4 CNIH4 GALNT11 UCHL3 DENR CXCL10 MAGEA6 COL1A1 ORC5 TPST2 COTL1 MGP ITGB3BP NUP133 EIF3J LAMC1 CDKN1B BAZ1A ABCA1 TCERG1 SLC38A1 MFHAS1 MELK RCOR1 COL4A1 AGL SPP1 TFRC AMIGO2 MTX2 RAB31 IFIH1 TCTN2 TAGLN ZBTB1 PPWD1 GEM DSC3 NRIP1 RNF111 NUP205 VCAM1 COL5A2 HNF1B HIF1A CXCL9 CALD1 GAS1 ATAD2 FAM184A NOL11 ATP6V1C1 LYRM4 GNL2 USP1 FSCN1 DEK MREG ODC1 TENT4A MYC ZNF267 NUSAP1 VIM ATP2B1 MFAP2 HLTF GJA1 TDP2 MTDH SAC3D1 EXT1 PMP22 TGFB1I1 RRP15 SEH1L MCM7 RPRD1A MAP4K3 YARS2 PLP2 CKS2 CHD1 CRYM CDC20 LDHA ZNF747 DDX21 NFIL3 C5orf22 GGH NTAQ1 FADD ANO1 MAN2A1 NDC1 NNMT UBA2 CDH11 FUBP3 KDM3A SYNCRIP DNAJC9 TPM1 SPARCL1 TGFBI WAPL LY6D NUDT1 FANCL EIF3E TPM2 ERI2 KLF10 ENO1 YTHDF3 SRSF11 GMFB ENY2 MAF RGS1 PRB4 FASTKD3 MS4A4A NAA50 MAP4K5 PLK2 SPDEF KRT5 DUSP7 VCAN KANK1 DTL PRELID3B MEX3C CKAP2 REV1 ADCY7 RBPMS MED17 BICD2 CETN3 UBQLN2 TYMS DIPK1A CDK1 CLIC4 DNAH3 RMDN1 SNRPD3 XPO1 HSPA13 SUB1 DEGS1 LOX TRMT11 CCT8 HPRT1 GIMAP6 GSDME ETFA F2R FBN1 PIKFYVE ITGA6 COL6A1 ICE1 SGMS1 PPFIA1 ID3 LAMC2 PFDN2 PLAU HAT1 CDKN3 TOPBP1 CACYBP GBP1 PSCA STK17A DNMT1 COL3A1 NEFL C1QB COL4A2 SRSF4 STAG2 DBF4 TNS3 SGCB CNBP LGALS1 CA2 B4GALT1 RLIG1 FOS MAGEA3 DSC2 MRS2 C1R DCN EBNA1BP2 ERN2 BRD7 PRPF40A MTIF2 FERMT2 NAE1 PLAC8 IL1R2 APOBEC3B CLDN1 CCT6A CBX3 RBM12 MRPL3 CXXC4 PUS1 UNG OLA1 CXCL14 CEBPG GLO1 ZNF750 FEN1 MTR FAM20B RRM1 GREM1 HACD2 HSPA4 GREB1L FJX1 VBP1 KRT14 COL6A2 ECT2 RNF6 ACTR2 RNF139 MAFB ZNF12 TRA2B C6orf120 CAV1 CTPS1 DUSP6 LPAR6 ZC3H15 ZWILCH RIOX2 PRB1 FBXO11 IPO9 IFI44 MYL9 SMC3 ZNF835 AGPAT5 COPS5 DMTF1
Column: pone.0147409.s005.xlsx-1A-Unnamed_3
Caption: entities are concordant across the 3 chips (585 up regulated and 37 down regulated) (**S1A File**)  (A) List of concordant, differentially expressed genes obtained from Affymetrix platform (B) List of concordant pathways obtained from Affymetrix platform (C) List of concordant, differentially expressed genes from Agilent platform (D) List of concordant pathways obtained from Agilent platform.(XLSX)  Click here for additional data file

Genes (316): HAS3 LY75 KRT79 C1orf87 MS4A1 RSPH4A GZMK FOXL2 INHBA TENM2 GJB6 ADH1C HES2 ZMAT1 FOSL1 CD1C SPAG8 HVCN1 IL22RA1 TTC29 FCRL2 SACK1A NME5 TIMD4 DUOXA1 IRF8 TGM1 PITX2 VCAM1 GSTA5 RBP5 CAPSL S100A12 CD79A ARSI TMEM163 FCRL1 BPIFA1 SERPINB5 IL36G SCGB2A1 HMGA2 DRC7 TMC5 FCRL3 DYNLRB2 SOX15 PROM1 CETP CCDC180 CD72 TRAT1 PPP2R2C CTSV CD48 FAM47E KLK5 ADAM28 RTP3 CCL19 GAPT RIPOR2 ARHGAP9 NCF1 CCR6 SLCO1B3 CABCOCO1 VSNL1 CIMIP1 SCGB3A1 TFAP2C PIP DRC3 PAQR5 FCRLA FLG IRX4 FAM81B TLR10 AMY1C SAXO2 GAST HAPLN1 BNC1 FAM110C NIBAN3 PLAC8 VPREB3 LYPD5 CA9 ADGRG2 LY6K ZSCAN18 AK4 TEKT1 EREG SELP ADH1A PKP1 CD37 SLC47A2 AICDA PLEK GSTA2 SH2D5 AKAP14 CDH16 DNAAF6 CD79B ADAMDEC1 CCDC78 CD52 TNNT1 DRC1 DNAH12 WFDC5 CCL14 TMEM190 SEPTIN1 SPAG6 SERPINE1 DLEC1 TSPAN8 SLITRK6 FOXJ1 FST ULBP2 TTC16 ADRA2A PTHLH KLK12 GJB5 COCH FAM3B ADGRF4 SCUBE2 RUBCNL ZNF540 DNAAF8 CFAP210 RAB38 CXCR5 CAPS HLA-DOB IRAG2 HSPB3 MAGEA12 SLC44A4 ARHGAP15 STAP1 SDR9C7 BANK1 SERINC2 BTLA MAGEA2B FCRL5 DSC2 DNAI2 SLC27A6 PRKCB RAB37 GSTA1 DYDC2 ROPN1L SPIB ARMC3 UBASH3A SNTN LONRF2 MORN5 POU2AF1 BPIFB1 LAX1 GP1BA CCR7 UPK1B CLXN BEND5 IRF4 RASGRP2 ARMH1 TNFRSF12A CFAP276 FRZB CD22 ABI3BP PYGL OVOL1 E2F5 MDFI CSF2 CD180 CDO1 C11orf21 TM4SF19 LIMD2 CCL21 AMOTL1 AGR3 HOATZ IL20RB NECTIN4 RGS13 SLC39A2 HHEX TCL1A GPR158 CIBAR2 RGS20 PLAC1 IL36RN RSPH1 LOC728743 ZMYND10 MEOX2 ECRG4 PCSK9 LYPD3 CLU BLK CLDN10 LTF S100A7A SELL COL11A1 TRAF3IP3 CDH24 GSTA3 KRT34 CERS3 TMEM178B RNF128 AREG TENT5B DAW1 DSG1 GPR18 TTLL3 EPGN SFN SACK1C MFAP5 CP SPINK6 TNFRSF13B KRT75 MSMB MS4A8 PIP5K1B CARD18 IL1A CD19 IGFBP6 SPOCD1 TNFRSF17 WFDC2 STK33 ZBBX IGFL2 CNR2 LCK SIDT1 TSPAN19 TFF3 RDH12 WNT7A PLEK2 LRRIQ1 LDLRAD1 TMC8 FOSB FCRL4 SHISA8 ENDOU SHISA3 TLR9 PLEKHS1 SCGB1A1 CA12 C7 CFAP100 CYP4B1 P2RY8 MZB1 RHOH JCHAIN CFAP52 ENPP2 MYBPC1 CFAP95 IVL IKZF1 NEFL PTGDS WDFY4 ST6GAL1 F2RL1 TRIML2 PIGR SPMIP6 KLK7 NLRC3 BDKRB1 C11orf97 CFP IRX2 MAFA PNOC DHRS2 CRYBG2 TFAP2A CLCA2 CCDC17 DENND1C DSC3 KLK10
Column: pone.0147409.s005.xlsx-1C-Unnamed_2

Genes (9): FOS TTK ANO1 ECT2 PLAC8 UBE2V2 CRYM CEP55 FADD
Column: pone.0147409.s011.xlsx-S_Table_3-Unnamed_2
Caption: to 1 in detecting treatment failure. The other markers showed low sensitivity and specificity (**S3 Table**)  Association of the selected markers with recurrence/re-recurrence in the two patient cohorts.(XLSX)  Click here for additional data file

Paper: PMC4726811
